Paper: PMC8453729
Gene lists read by software from the paper's tables and supplementary files (Rummagene). Names were converted to human gene symbols, whatever the organism studied; row order is not kept.

Column: VCO-19-551.nxml--Unnamed_0
Caption: labelled with anti‐canine or anti‐human cross‐reactive monoclonal antibodies against CD3, CD4, CD5, CD8, CD11a, CD**2**  Species specific and cross reactive monoclonal antibodies, showing clone, isotype, conjugated fluorochrome, and reactivity used for flow cytometry in fine‐needle aspirates of canine nodal lymphomasCD3CD4CD5CD8CD11aCD21CD45MHCIICD34Ki‐67
Genes (6): CD34, CD4, CD5, CD8A, CR2, PTPRC
